Gene lists read by software from the paper's tables and supplementary files (Rummagene). Names were converted to human gene symbols, whatever the organism studied; row order is not kept.

Genes (209): ZKSCAN4, PPARD, BSN, PKD1L3, PDE1C, CSPG5, ADGRB2, RPS6KA5, GRIA1, BACE2, ITPR3, ZNF521, STAG1, RMDN1, CSNK1G2, OR4C12, CREB3L1, IP6K1, MANBA, UBE2D3, TENM2, BBX, SNX14, RASSF1, H2BC5, DHX30, TRIM38, SDK1, RSRC1, CELF4, KMT2D, MALRD1, PEAK1, LONRF2, UBE2J1, TEAD3, NBEAL1, GRIK5, MAD1L1, PBXIP1, PPL, HMGB4, TALDO1, SLC38A3, GRID2, NIM1K, RASGRF1, CYP20A1, DAG1, ANKRD28, MFAP2, OR4C13, IGF1R, DIS3L, CSMD2, PPP2R3A, NOP14, TEX29, TM6SF2, SEMA6D, ETF1, DNASE1, SCN2A, PNPLA2, ATP5MC1, CD247, PCDH9, CALB2, UBN1, BTBD2, XKR6, DGLUCY, GLYR1, PCDH7, FOXO1, CADPS2, PRKAG1, PLCL1, TCTA, GNAT1, TMEM161B, RPLP2, ZNF654, GALNT13, SYNCRIP, PTBP2, TRAF3, SLC25A22, MAP3K20, KLHDC8B, LIN28B, CAMKMT, MRPL21, SLX4, SMARCC1, MARCHF5, ATP13A2, DPYSL5, APEH, MEF2C, MLIP, ICA1L, KAT2B, UBA7, LEMD2, NLRC3, HYAL1, ATG13, PPP1R3A, RNF115, ZFPM2, IFT38, BTD, DDN, CTNNB1, NICN1, CSRNP3, CACNA1D, DAGLA, SEMA3F, H4C1, CEND1, DGKZ, THUMPD3, CALN1, SLC9B2, TOX3, MAU2, ZNF564, PCCB, WDPCP, CPEB3, MST1, BAK1, PMFBP1, ARHGAP1, MDH1, CSE1L, UQCC2, ANO10, HYAL3, MMP24, ZBTB35, PURG, ADARB1, FOXP1, MSL2, RPS10, DNM1, TMEM184B, HPS5, CISD2, GATAD2A, PCSK7, SLC3A1, SWI5, CREB3L3, CGGBP1, C3orf38, JADE2, IQSEC1, TNKS, TSHZ2, ULK4, SOX5, GRK4, PKP4, MSI2, FOXP2, MAML3, ABHD17C, CDHR4, NKAIN2, FBXL17, SUGP1, ZFHX3, TRAIP, RNF123, ANTXR2, RHOA, OLFM4, CRIM1, WDR12, PIDD1, STYX, GTF2I, STK32C, FAM13A, MON1A, SIDT2, CHST10, PHF2, IP6K3, SLC9B1, HIVEP2, DIABLO, GATD1, GRM4, MAP4, BANK1, DUSP6, AMBRA1, GATA4, ARHGEF7, CCDC171, PREPL, CARF, DCC, BCL2L13
Column: 41386_2019_592_MOESM1_ESM.doc-1-GENE
Caption: selected brain volumes. These are briefly described below, and further information is provided in **Supplementary Material**  Supplementary Material

Genes (9): DNM1, CAMKMT, SWI5, BTBD2, BDNF, CSNK1G2, TFAP2B, FBXL17, CACNA1D
Column: 41386_2019_592_MOESM1_ESM.doc-2-GENE
Caption: selected brain volumes. These are briefly described below, and further information is provided in **Supplementary Material**  Supplementary Material

Paper: PMC7234984
